Paper: PMC10896991
Source: Rummagene, which extracts columns of genes from supplementary tables. Genes are given as human symbols even where the study used another organism, and not in the table's order.

Column: fimmu-15-1337478.nxml-Table_1-Gene
Genes (23): ZDHHC1, ZDHHC11, ZDHHC11B, ZDHHC12, ZDHHC13, ZDHHC14, ZDHHC15, ZDHHC16, ZDHHC17, ZDHHC18, ZDHHC19, ZDHHC2, ZDHHC20, ZDHHC21, ZDHHC22, ZDHHC23, ZDHHC24, ZDHHC3, ZDHHC4, ZDHHC5, ZDHHC6, ZDHHC7, ZDHHC8

Column: fimmu-15-1337478.nxml-Table_2-Gene
Genes (5): ABHD17A, ABHD17B, ABHD17C, PPT1, PPT2
